Gene lists read by software from the paper's tables and supplementary files (Rummagene). Names were converted to human gene symbols, whatever the organism studied; row order is not kept.

Genes (50): AACS ABCA1 ACACA ACADVL ACAT1 ACSF2 ACSL3 ACSS2 APOE BDH1 CERS2 CERS4 CERT1 CPT2 CPTP DECR1 DHCR24 ECI2 FASN FDFT1 FDPS GDE1 GPCPD1 HADHB HEXB HMGCL HMGCR HMGCS1 HMGCS2 HSD17B11 HSD17B12 LCLAT1 LPCAT1 LPCAT2 LPCAT4 LPGAT1 OXCT1 OXSM PAFAH1B3 PCYT2 PLCD4 PLD1 PLD2 PMVK PNPLA2 PRKAG2 PTDSS2 SCCPDH SMPD1 ST8SIA4
Column: ADVS-13-e09950-s006.xlsx-proteomic-Unnamed_1

Genes (34): AIF1 AIF1L ALDH1L1 C1QB C1QC C1QTNF4 C4B CD47 CD68 CD93 GCLC GCLM GFAP GPX1 GPX7 GSR GSS GSTA4 GSTK1 GSTM1 GSTM2 GSTM4 GSTM5 IL18 IL1RAP IL1RAPL1 MAPK1 PTPN6 S100B SDC4 SIRPA SLC25A40 THBS4 XRCC5
Column: ADVS-13-e09950-s006.xlsx-proteomic-Unnamed_6

Genes (13): GCLC GCLM GPX1 GPX7 GSR GSS GSTA4 GSTK1 GSTM1 GSTM2 GSTM4 GSTM5 SLC25A40
Column: ADVS-13-e09950-s006.xlsx-proteomic-Unnamed_11

Genes (85): AACS ABCA1 ACACA ACADVL ACAT1 ACSF2 ACSL3 ACSS2 ADH5 AIF1 AIF1L ALDH1L1 ALDOC AMACR APOE BDH1 BDH2 C1QB C1QC C1QTNF4 C3 C4B CD47 CD68 CD93 CERS2 CERS4 CERT1 CPT2 CPTP DECR1 DHCR24 ECI2 FASN FDFT1 FDPS GCDH GCLC GCLM GDE1 GFAP GPCPD1 GPX1 GPX7 GSR GSS HADHB HEXB HK1 HK2 HMGCL HMGCR HMGCS1 HMGCS2 HSD17B11 HSD17B12 IL18 IL1RAP IL1RAPL1 LCLAT1 LPCAT1 LPCAT2 LPCAT4 LPGAT1 MAPK1 OXCT1 OXSM PAFAH1B3 PCYT2 PGD PLCD4 PLD1 PLD2 PMVK PNPLA2 PRKAG2 PTDSS2 PTPN6 SCCPDH SDC4 SIRPA SMPD1 ST8SIA4 THBS4 XRCC5
Column: ADVS-13-e09950-s005.xlsx-Proteomic_STAT-Ctrl_and_cKO_comparison

Paper: PMC12866834
